Paper: PMC11751268
Source: Rummagene, which extracts columns of genes from supplementary tables. Genes are given as human symbols even where the study used another organism, and not in the table's order.

Column: 40122_2024_Article_700.nxml-Table_1-Lasso
Genes (13): ALG13, BOLA3, CCDC85B, CLK4, CTU2, DNASE1L2, EPOP, H2AX, HDDC3, MTFP1, PTTG1, SDF2L1, SLC7A9

Column: 40122_2024_Article_700.nxml-Table_1-Elastic_net
Genes (13): ALG13, BACC1, BOLA3, CCDC85B, CLK4, CTU2, DNASE1L2, FYRD1, H2AX, HDDC3, PTTG1, SDF2L1, SLC7A9

Column: 40122_2024_Article_700.nxml-Table_1-Random_forest
Genes (16): BACC1, DNASE1L2, DOHH, EPOP, FAM184B, FYRD1, HDDC3, MRPL23, NDUFS6, PHKA2, PSMC3, PTTG1, SDF2L1, SLC7A9, THAP11, ZNF431

Column: 40122_2024_Article_700.nxml-Table_1-SVM
Genes (14): ALG13, BACC1, BOLA3, CCDC85B, DNASE1L2, EPOP, FAM184B, FYRD1, HDDC3, LRRC20, PDCL3, PTTG1, SLC7A9, SPIDR

Column: 40122_2024_Article_700.nxml-Table_1-GBM
Genes (9): CCDC85B, DNASE1L2, DOHH, EPOP, FAM184B, FYRD1, HDDC3, PDCL3, SDF2L1
